Source: Rummagene, which extracts columns of genes from supplementary tables. Genes are given as human symbols even where the study used another organism, and not in the table's order.

Genes (13): PDXK CRYBB2 IGSF9B TBC1D1 CDH2 INF2 KLHL22 PPIAL4G ATP11C MCOLN2 PIGM CADPS2 PLCB3
Column: cancers-14-01842.nxml--TMG_Name

Paper: PMC8998067
